Paper: PMC9399421
Gene lists read by software from the paper's tables and supplementary files (Rummagene). Names were converted to human gene symbols, whatever the organism studied; row order is not kept.

Column: Table5.DOCX-0-mRNA; Table3.DOCX-0-mRNA
Caption: Click here for additional data file
Genes (77): TMPRSS11D, SLC24A4, GALNT13, RLIG1, ENTPD7, PGM2, PNO1, TEX30, KIF4A, MXD1, SLC25A13, EAF1, SLC26A4, NRBF2, SLC7A11, CCL8, TFEC, SLAMF7, LILRB2, PLOD2, PRICKLE2, NRIP1, HEATR5A, ATP1B1, GDA, RMI2, MTHFD2, FBXO5, RGS20, IFI16, STK39, ACE2, STRN3, TSFM, GPRIN3, PAX9, GGH, SELE, MAN2A1, MID1, ITGB6, POLR3G, MEI1, ARL5B, CXCR2, HIF1A, UCK2, TRPM6, WDR76, CCNB1, PTPN22, ZWILCH, SUB1, SLC25A5, DUS2, EHF, CCNYL1, ARPC1B, PTP4A1, ZFAND6, TMOD1, KIF23, HTR7, CLCN3, CXCL11, RALA, IL23A, PRSS53, KBTBD8, ADAMTS5, AMMECR1, THBD, ILF2, MYCBP, EIF1AX, RND3, RAB31

Column: Table6.DOCX-0-mRNA; Table4.DOCX-0-mRNA
Caption: Click here for additional data file
Genes (83): LFNG, NRF1, P2RX6, IL17RD, SGSM1, MCF2L, RTN4RL1, DNAJC30, VWA2, CYP2W1, WNT4, GAL3ST1, IQSEC2, RAPGEFL1, RAB40C, HIF3A, WSCD1, BCAM, ELFN2, KCNJ12, AHDC1, PTPRU, PLEKHH1, LAMC3, CACNG8, ZNF703, EEF2K, TOM1L2, GPC1, NEUROD2, RABL2A, SYNGR1, PITPNM3, BSDC1, ZC3H6, CHAD, SH3GLB2, ZC3H7B, TMEM63C, WNT3A, KY, CGNL1, CACNA2D1, PPM1J, APBA1, ZNF43, EXPH5, FOXO6, XKR6, ZNF793, ZNF490, MLXIP, RBM20, OBSCN, ZNF471, FBXL16, B3GAT3, ARPC4-TTLL3, HYI, ZNF528, PLLP, COX6B2, MAP6, SOX12, SHC2, RAD51B, NR1D1, ZNF320, KIFC2, PHYHIP, CACNA1H, GPR17, ESPN, CSAD, APCDD1, CNTFR, PER1, SLC47A1, PAIP2B, GTF3C1, CHRM1, ELAVL1, CACNA2D2
